Paper: PMC13625181
Gene lists read by software from the paper's tables and supplementary files (Rummagene). Names were converted to human gene symbols, whatever the organism studied; row order is not kept.

Column: Table2.DOCX-1-Target_antigen
Genes (10): CD19, CD70, ROR1, CD28, KLRK1, SDC1, GPRC5D, CD7, TNFRSF17, IL3RA
